Paper: PMC5347689
Source: Rummagene, which extracts columns of genes from supplementary tables. Genes are given as human symbols even where the study used another organism, and not in the table's order.

Column: oncotarget-07-82254-s001.docx-3-Gene
Caption: to develop an E2F pathway scoring system is highlighted in Figure 1. Multiple datasets (**Tables S1-S3**)
Genes (91): SNAP25, CPM, ST3GAL5, CYBRD1, MAP2, ZNF569, CDC6, FIGNL1, PRDM4, MRPL18, SART3, NCAPD2, TTC9, IMPA2, ACOX2, TOX2, TGFB1I1, GNG2, CHST11, ISG20, GBP2, RRAS2, BUB1B, ITGB8, PLAUR, NRP1, ZNF559, UBE2K, KIF4A, PSMD11, TMEM156, BLM, MCM10, EVI5, LAMC2, LAT2, FN1, HADHA, USP4, SLC16A1, MEX3D, NDC80, CKS1B, STX6, ABCC6, ARL14, GIGYF2, TRIM39, PTP4A1, CCNE2, EMC8, DEDD, QKI, MYB, BIRC5, LMNB1, RASGRP1, CYP1B1, SYT1, IDS, RBM4, IRS1, DTL, ZBTB41, BIRC6, PRMT3, MAEA, CDCA4, TMPO, BDH2, PLSCR4, ANXA1, ZEB2, NEMP1, NCAPG, C2orf42, GINS1, CDK6, HDAC3, ORMDL1, ABAT, MCM2, DOCK4, PLK1, TCF19, MDFIC, RAD51AP1, HAUS6, SOX4, SYTL2, GLIPR1

Column: oncotarget-07-82254-s001.docx-4-Gene
Caption: to develop an E2F pathway scoring system is highlighted in Figure 1. Multiple datasets (**Tables S1-S3**)
Genes (18): HADHA, TRIM39, DEDD, STX6, USP4, C2orf42, RBM4, UBE2K, MRPL18, GIGYF2, PSMD11, MAEA, ORMDL1, BIRC6, SART3, EMC8, HDAC3, PRDM4

Column: oncotarget-07-82254-s001.docx-6-Gene
Caption: to develop an E2F pathway scoring system is highlighted in Figure 1. Multiple datasets (**Tables S1-S3**)
Genes (105): MYB, CCNE2, CYBRD1, ABCC6, ARL14, MCM2, BUB1B, SFXN1, NCAPG, RABL3, GINS4, MDFIC, TK1, NDC80, ZEB2, CENPQ, PLAUR, GBP2, RRAS2, QKI, GDPD1, DTL, NCAPD2, GINS2, CKS1B, CPM, IRS1, RAD51AP1, RASGRP1, BDH2, TTC9, MAP2, ARHGDIB, ZBTB41, SLC1A1, CHST11, SYT1, NEMP1, PRMT3, HAUS5, SKA1, CYP1B1, FN1, LARP6, TMEM156, BIRC5, HAUS6, LAT2, STIL, ABAT, HMMR, DOCK4, ISG20, RAD51, PTP4A1, IMPA2, GNG2, CDK6, CDC6, EVI5, E2F7, MEX3D, ANXA1, SNAP25, KIF4A, GLIPR1, TGFB1I1, MCM10, IDS, ACOX2, ZNF569, KIF15, TOX2, ZNF559, ITGB8, FANCD2, DEPDC1B, FIGNL1, LMNB1, SLC16A1, PLK1, TMPO, BLM, TTPAL, TCF19, PTHLH, LEPROT, AK2, CDCA4, GATA3, SYTL2, DHFR, PLSCR4, KIF5C, ANKDD1A, LAMC2, ST3GAL5, NFIA, NRP1, SOX4, SEC61A2, MASTL, CENPF, PLAT, GINS1

Column: oncotarget-07-82254-s001.docx-7-Gene
Caption: to develop an E2F pathway scoring system is highlighted in Figure 1. Multiple datasets (**Tables S1-S3**)
Genes (73): RAD51AP1, QKI, CHST11, ZEB2, CYBRD1, NRP1, NCAPG, SNAP25, ARL14, IDS, PRMT3, BLM, KIF4A, CYP1B1, MEX3D, NEMP1, IRS1, DTL, ISG20, GINS1, LAMC2, MCM2, RRAS2, ITGB8, EVI5, TOX2, BDH2, PLSCR4, CDCA4, FIGNL1, MCM10, ZBTB41, SYTL2, TTC9, SOX4, TCF19, HAUS6, LAT2, ZNF559, TMEM156, ANXA1, MDFIC, CPM, RASGRP1, CKS1B, TGFB1I1, LMNB1, IMPA2, CDK6, PLAUR, MAP2, GLIPR1, ST3GAL5, CDC6, GBP2, MYB, BUB1B, NDC80, ABCC6, PLK1, CCNE2, SLC16A1, DOCK4, NCAPD2, GNG2, TMPO, ZNF569, SYT1, ACOX2, ABAT, FN1, BIRC5, PTP4A1
